Paper: PMC5507999
Source: Rummagene, which extracts columns of genes from supplementary tables. Genes are given as human symbols even where the study used another organism, and not in the table's order.

Column: fphys-08-00486.nxml--Gene
Caption: Tel-Test Inc, Bio-Connect BV, Huissen, the Netherlands, as described previously (Wagenaar et al., 2004, 20**1**)  Sequences of oligonucleotides for forward and reverse primers for real-time RT-PCRALK1ALK2BMP9BMPRIIEndoglinIL6TMEM100β-actinARPID1MCP1
Genes (6): GDF2 CCL2 ID1 TMEM100 ACVR1 IL6
